Paper: PMC12842375
Source: Rummagene, which extracts columns of genes from supplementary tables. Genes are given as human symbols even where the study used another organism, and not in the table's order.

Column: ijms-27-01126.nxml-Table_5-Target; ijms-27-01126.nxml-Table_10-Abbreviation
Genes (9): AIMP1, MARS2, MRPL12, MRPL4, PSMB1, RPL22, RPL23, RPL4, TARS1
